Paper: PMC12367974
Source: Rummagene, which extracts columns of genes from supplementary tables. Genes are given as human symbols even where the study used another organism, and not in the table's order.

Column: 12035_2025_4930_MOESM1_ESM.docx-2-Supplementary_Table_4_Multi-tissue_TWAS-identified_LID-associated_genes_1
Genes (136): ABHD11, ABL2, ACY3, AGTPBP1, ALG10, ALKBH5, ANKRD35, ANKRD9, ARHGAP33, AXDND1, BMPER, CAPNS1, CASD1, CAVIN3, CCDC117, CCDC28A, CCND3, CDH6, CFB, CHFR, CHID1, CHRNB1, CLDN4, CLIC4, CNOT3, COX6B1, CPS1, CUTA, CYB5D2, DCAKD, DDX56, EEF1A1, EIF2D, EIF4B, ELN, ENO3, FAM117B, FAM53A, FGFR3, FHOD3, GOLGA3, GRINA, HBB, HERC6, HMG20A, ICA1, INCA1, ISCA2, KLHDC7B, LAMTOR5, LANCL1, LGALS2, LLGL1, LRRC63, LYPD3, MARCHF10, MBNL2, MED21, METTL27, MFF, MIB1, MIER2, MKKS, MPZL3, MTARC1, MYEOV, MYOM1, NBEAL1, NBPF8, NEMP2, NINL, NOTCH2NLA, NRBP2, NSUN5, NUDT17, NUP50, OR13A1, OXR1, PANX1, PDE2A, PDILT, PEAK1, PLA2G4C, PLEC, POLR2L, POMGNT1, PRKACA, PRRG4, PUSL1, PXMP2, RAB29, RACK1, RCCD1, RGMA, RGS2, RNF115, RNFT1, RPE, RPS6KB1, RSU1, RWDD2B, SCIMP, SEC22B, SERGEF, SHMT1, SLC25A11, SLC35F2, SLC5A9, SMIM8, SOAT1, SPATA6, SPTSSA, SRD5A1, STK38L, SUCNR1, TACC3, TBC1D20, TELO2, TFPT, TM2D1, TMED4, TMEM167A, TMEM45A, TMEM91, TNS2, TOLLIP, TOP3A, TPM2, TSPAN17, TTC7A, UBE2K, UNC93B1, UPK1A, URM1, VWDE, ZBTB32
